Gene lists read by software from the paper's tables and supplementary files (Rummagene). Names were converted to human gene symbols, whatever the organism studied; row order is not kept.

Genes (17): ADAMTS12, C6, CORIN, CPLANE1, DAB2, FEM1C, GDNF, HMGCS1, LIFR, NADK2, NRXN1, PRKAA1, PRLR, RANBP3L, SLC1A3, THY1, WDR70
Column: 40104_2022_Article_744.nxml--Gene
Caption: correlated (Fig. 6). Therefore, the 29 SNPs were identified as important candidate SNPs (Table **5**)  Annotation of the 29 SNPs that were significantly different in EBV of 3159 individualsSPEF2ENSGALG00000051958IL7RSKP2NADK2RANBP3LSLC1A3ENSGALG00000003605WDR70GDNFEGFLAMLIFRENSGALG00000048563DAB2ENSGALG00000048297C6PLCXD3

Genes (13): C6, DAB2, EGFLAM, GDNF, IL7R, LIFR, NADK2, PLCXD3, RANBP3L, SKP2, SLC1A3, SPEF2, WDR70
Column: 40104_2022_Article_744.nxml--Candidate_gene

Paper: PMC9361671
